Gene lists read by software from the paper's tables and supplementary files (Rummagene). Names were converted to human gene symbols, whatever the organism studied; row order is not kept.

Genes (16): KIF9, VDAC3, RPS17, PSMG3, CISD2, RNH1, DCBLD2, RBM3, FKBP4, PSMA5, ALDH2, LRRC59, YBX3, ETS2, FDFT1, TIMP1
Column: 41598_2024_Article_62913.nxml-Table_2-Gene

Paper: PMC11133358
